Paper: PMC11930970
Source: Rummagene, which extracts columns of genes from supplementary tables. Genes are given as human symbols even where the study used another organism, and not in the table's order.

Column: 41420_2025_Article_2397.nxml-Table_1-Gene_symbol
Genes (7): ONECUT3, RFX6, TM4SF5, RBM45, FTCD, SLC25A15, OGDHL
